Gene lists read by software from the paper's tables and supplementary files (Rummagene). Names were converted to human gene symbols, whatever the organism studied; row order is not kept.

Genes (1015): ABCA13, ABCB1, ABCC1, ABCC11, ABCC2, ABCG2, ABL1, ABL2, ABRAXAS1, ACACA, ACIN1, ACTB, ACTG1, ACTG2, ACVR1B, ACVR2A, ACVRL1, ADAM29, ADAMTS5, ADCY1, ADGRA2, ADGRL2, AFF1, AFF2, AFF3, AGO3, AHNAK, AKAP9, AKT1, AKT2, AKT3, ALB, ALK, AMER1, AMOT, ANGPT1, ANK3, ANKRD11, ANKRD30A, ANKRD30B, APC, APEX1, APOBEC3B, AR, ARAF, ARAP3, ARFGEF1, ARFGEF2, ARHGAP29, ARHGAP35, ARID1A, ARID1B, ARID2, ARID4B, ARID5B, ARNT, ASCL4, ASH1L, ASMTL, ASPM, ASTN1, ASXL1, ASXL2, ATIC, ATM, ATP11B, ATP12A, ATP1A1, ATP2B3, ATR, ATRX, AURKA, AURKB, AXIN1, AXIN2, AXL, B2M, BAP1, BARD1, BAZ2B, BBC3, BBS9, BCAS1, BCL10, BCL11A, BCL11B, BCL2, BCL2A1, BCL2L1, BCL2L11, BCL3, BCL6, BCL9, BCOR, BCORL1, BCR, BIRC3, BLM, BMPR1A, BMPR2, BNC2, BPTF, BRAF, BRCA1, BRCA2, BRD2, BRD3, BRD4, BRINP3, BRIP1, BRSK1, BRWD1, BTK, BTLA, BUB1, C1QA, C1S, C3orf70, C8orf34, CACNA1E, CADM2, CALR, CAMTA1, CARD11, CASP1, CASP8, CASQ2, CBFB, CBL, CBLB, CBR1, CBR3, CCNA1, CCNB3, CCND1, CCND2, CCND3, CCNE1, CCT3, CCT5, CCT6B, CD22, CD274, CD33, CD5L, CD74, CDA, CDC73, CDH1, CDH11, CDH18, CDH23, CDK12, CDK13, CDK4, CDK6, CDK8, CDKN1A, CDKN1B, CDKN2A, CDKN2B, CDKN2C, CEBPA, CHD1, CHD1L, CHD4, CHD6, CHD8, CHD9, CHEK1, CHEK2, CHFR, CHI3L1, CHN1, CIC, CIITA, CILK1, CLDN18, CLP1, CLSPN, CLTC, CNOT3, CNOT4, CNTN1, CNTN5, CNTNAP1, CNTNAP5, COL1A1, COL26A1, COL2A1, COL5A1, COL5A2, COL5A3, COPS2, CPS1, CREBBP, CRKL, CRLF2, CRNKL1, CRTC1, CSF1, CSF1R, CSF3R, CSMD1, CSMD3, CSNK1A1, CSNK1G3, CTCF, CTLA4, CTNNA1, CTNNA2, CTNNB1, CTNND1, CUL3, CUX1, CXCR4, CYBA, CYLD, CYP19A1, CYP1A1, CYP1B1, CYP2A13, CYP2C8, CYP2D6, CYP3A4, CYP3A5, DAXX, DCC, DDR1, DDR2, DDX3X, DDX5, DEK, DHX35, DHX9, DIAPH1, DICER1, DIS3L2, DLC1, DMD, DNAH6, DNAJB1, DNM2, DNMT1, DNMT3A, DNMT3B, DOCK2, DOCK7, DOT1L, DPYD, DRGX, DTX1, DUSP22, DYSF, E2F3, EBF1, ECT2L, EED, EEF1A1, EGFL7, EGFR, EGR3, EIF1AX, EIF2AK3, EIF3A, EIF4A2, EIF4G3, ELAC2, ELF1, ELF3, ELMO1, ELN, ELOC, EME2, EML4, EMSY, EP300, EPAS1, EPC1, EPCAM, EPHA1, EPHA2, EPHA3, EPHA4, EPHA5, EPHA7, EPHB1, EPHB2, EPHB4, EPHB6, EPOR, EPPK1, EPS15, ERBB2, ERBB3, ERBB4, ERBIN, ERCC1, ERCC2, ERCC3, ERCC4, ERCC5, ERG, ERRFI1, ESR1, ESR2, ETS1, ETV1, ETV5, ETV6, EWSR1, EXT1, EXT2, EZH2, EZR, F8, FAM131B, FAM135B, FANCA, FANCC, FANCD2, FANCE, FANCF, FANCG, FANCL, FANCM, FAP, FAS, FASLG, FAT1, FAT2, FAT3, FAT4, FBXW7, FCGR1A, FCGR2A, FCGR2B, FCGR3A, FCRL4, FGF10, FGF12, FGF14, FGF19, FGF23, FGF3, FGF4, FGF6, FGFR1, FGFR2, FGFR3, FGFR4, FH, FLCN, FLG, FLI1, FLNC, FLT1, FLT3, FLT4, FMN2, FN1, FNDC4, FOXA1, FOXA2, FOXL2, FOXO1, FOXO3, FOXP1, FOXQ1, FRMPD4, FUBP1, FUS, FXR1, FYN, FZD1, G3BP1, G3BP2, GAB2, GABRA6, GALNT12, GATA1, GATA2, GATA3, GFRAL, GIGYF1, GKN2, GLB1L3, GLI1, GLI2, GLI3, GMPS, GNA11, GNA13, GNAQ, GNAS, GNG2, GPC3, GPS2, GPX1, GRB7, GRIN2A, GRM3, GSK3B, GSTM5, GSTP1, GUSB, H1-2, H1-3, H1-4, H2AC11, H2AC16, H2AC17, H2AC6, H2BC11, H2BC12, H2BC17, H2BC5, H3-3A, H3-3B, H3-4, H3-5, H3C10, H3C11, H3C2, H3C3, H3C4, H3C7, H3C8, H4C9, HCLS1, HCN1, HDAC1, HDAC4, HDAC9, HECW1, HEY1, HGF, HLA-A, HLA-B, HLA-C, HLF, HMCN1, HNF1A, HNF1B, HNRNPDL, HOXA11, HOXA13, HOXA3, HOXA9, HOXB13, HOXC13, HOXD11, HOXD13, HRAS, HSD3B1, HSP90AA1, HSP90AB1, HSPA8, HSPD1, HSPH1, ICOSLG, ID3, IDH1, IDH2, IFITM3, IFNG, IFNGR1, IGF1, IGF1R, IGF2, IGF2R, IGLL5, IKBKE, IKZF1, IKZF2, IKZF3, IL10, IL1RAPL1, IL21R, IL6, IL6ST, IL7R, IMPG1, ING1, INHBA, INPP4A, INPP4B, INPPL1, INSR, IRF2, IRF4, IRF6, IRS1, IRS2, ITGB3, ITK, ITSN1, JAK1, JAK2, JAK3, JARID2, JUN, KALRN, KAT6A, KAT6B, KCNJ5, KCNQ2, KDM2B, KDM5A, KDM5C, KDM6A, KDR, KEAP1, KEL, KIF5B, KIT, KLF4, KLHL6, KLK1, KMT2A, KMT2C, KNSTRN, KRAS, KRTAP5-5, L3MBTL1, LAMA2, LATS1, LATS2, LCP1, LEF1, LGALS8, LIFR, LPP, LRP1B, LRP2, LRP4, LRP5, LRP6, LRRC7, LRRK2, LRTM3, LSMEM1, LYN, LZTS1, MACF1, MAD1L1, MAF, MAGI2, MAML2, MAML3, MAP2K1, MAP2K2, MAP2K4, MAP3K1, MAP3K13, MAPK1, MAPK3, MAX, MCC, MCL1, MCM3, MDC1, MDM2, MDM4, MECOM, MED12, MEF2B, MEF2C, MEN1, MET, MGA, MIB1, MIOS, MITF, MLH1, MLH3, MLLT3, MMP11, MMP2, MN1, MNDA, MNX1, MPL, MRE11, MRTFA, MS4A1, MSH2, MSH3, MSH4, MSH6, MSN, MSR1, MST1R, MTHFR, MTOR, MTRR, MUC5B, MUTYH, MYC, MYCL, MYCN, MYD88, MYH11, MYH14, MYH9, MYO3A, MYOD1, NAP1L1, NAV3, NBN, NCAM2, NCF2, NCF4, NCK1, NCOA3, NCOA4, NCOR1, NCOR2, NCSTN, NDUFA13, NF1, NF2, NFATC4, NFE2L2, NFE2L3, NFKBIA, NKX2-1, NKX3-1, NLRC3, NOD1, NOS3, NOTCH1, NOTCH2, NOTCH3, NOTCH4, NPM1, NQO1, NR1I2, NR2F2, NR4A2, NRAS, NRG1, NRP2, NRXN1, NSD1, NSD2, NSD3, NTHL1, NTM, NTRK1, NTRK2, NTRK3, NUMA1, NUP107, NUP210, NUP93, NUP98, NUTM1, OBSCN, OGDH, OMD, OPCML, OR11G2, OR2T4, OR4A15, OR4C6, OR5L2, OR6F1, P2RY8, P4HB, PABPC1, PABPC3, PAG1, PAK1, PAK3, PALB2, PARP1, PASK, PAX3, PAX5, PAX7, PBRM1, PC, PCDH18, PCK1, PCSK6, PCSK7, PDCD1, PDCD11, PDCD1LG2, PDE4DIP, PDGFB, PDGFRA, PDGFRB, PDILT, PDK1, PER1, PGR, PHF1, PHF6, PIK3C2A, PIK3C2B, PIK3C2G, PIK3C3, PIK3CA, PIK3CB, PIK3CG, PIK3R1, PIK3R2, PIM1, PKD1L2, PKHD1, PLAG1, PLCB1, PLCG1, PLCG2, PLK1, PLXNA1, PLXNB2, PMS1, PMS2, PNRC1, POLD1, POLE, POLQ, POM121, POM121L12, POT1, POU2AF1, PPM1D, PPP1R17, PPP2R1A, PPP6C, PRDM1, PRDM16, PREX2, PRF1, PRKAA1, PRKAR1A, PRKCB, PRKCI, PRKDC, PRKN, PRRX1, PRX, PSG2, PSIP1, PSMB1, PSMB5, PTCH1, PTCH2, PTEN, PTGS1, PTGS2, PTPN11, PTPN13, PTPN2, PTPRB, PTPRD, PTPRK, PTPRO, PTPRS, PTPRT, PTPRU, RAB35, RAC1, RAC2, RAD21, RAD50, RAD51, RAD51B, RAD51C, RAD51D, RAD52, RAD54B, RAD54L, RAF1, RANBP2, RARA, RASA1, RASGRP1, RB1, RBL1, RBM10, RECQL, RECQL4, REL, RELN, RET, RFC1, RGS3, RHEB, RHOA, RHOH, RHOT1, RICTOR, RINT1, RIT1, RNASEL, RNF43, ROBO1, ROBO2, ROBO3, ROCK1, ROS1, RPGR, RPS6KB1, RPS6KB2, RPTOR, RSPO2, RSPO3, RUNX1, RUNX1T1, RUNX2, RXRA, RYR1, RYR2, SBDS, SCUBE2, SDC4, SDHA, SDHAF2, SDHB, SDHC, SDHD, SEC31A, SEMA3A, SEMA3E, SEMA6A, SERPINA7, SERPINB3, SERPINB4, SETBP1, SETD2, SETDB1, SF1, SF3A1, SF3B1, SFPQ, SGCZ, SGK1, SH2B3, SH2D1A, SH3PXD2A, SHH, SI, SIN3A, SLC16A1, SLC1A2, SLC22A16, SLC22A2, SLC22A3, SLC34A2, SLC67A1, SLCO1B3, SLIT1, SLIT2, SLX4, SMAD2, SMAD3, SMAD4, SMARCA4, SMARCB1, SMARCD1, SMARCE1, SMC1A, SMC1B, SMO, SNCAIP, SNTG1, SNX29, SOCS1, SOD2, SOS1, SOX10, SOX17, SOX2, SOX9, SPEN, SPOP, SPRR3, SPSB4, SPTA1, SRC, SRD5A2, SRGAP1, SRGAP3, SRSF2, SRSF7, STAG1, STAG2, STAT1, STAT3, STK11, SUCLG1, SUCLG2, SUFU, SULT1A1, SUZ12, SVEP1, SYK, SYNCRIP, SYNE1, TAF1, TAF15, TAF1L, TAL1, TBL1XR1, TBX15, TBX22, TBX3, TCF12, TCF3, TCF4, TCF7L2, TCL1A, TEC, TENM3, TENT5C, TERT, TET1, TET2, TFDP1, TFDP2, TFE3, TGFBR1, TGFBR2, THBS2, TJP1, TLE1, TLL2, TLR4, TLX3, TMEM127, TMEM132D, TMPRSS2, TNFAIP3, TNFRSF14, TNFSF11, TNN, TOP1, TOP2A, TP53, TP53BP1, TP63, TP73, TPM3, TPR, TRAF2, TRAF7, TRIM24, TRIM58, TRIO, TRPC5, TRRAP, TSC1, TSC2, TSHR, TSHZ2, TSHZ3, TTF1, TUBA3C, TUBB3, TUSC3, TXNIP, TYMS, TYR, U2AF1, UBE2D2, UBR5, UGT1A1, UMPS, UPF3B, USH2A, USP6, USP8, VEGFA, VEZF1, VHL, VIM, VTCN1, WASF3, WDR90, WDTC1, WIPF1, WNK1, WNT5A, WRN, WSCD2, WT1, WWOX, WWP1, WWP2, XIAP, XPC, XPO1, XRCC1, XRCC2, XRCC3, YAP1, YY1AP1, ZBTB16, ZC3H11A, ZFHX3, ZFP36L1, ZFP36L2, ZFPM2, ZIC3, ZMAT3, ZNF217, ZNF384, ZNF521, ZNF638, ZNF750, ZNF804B
Column: 41598_2024_62991_MOESM2_ESM.xlsx-S2_1021_gene_list-Supplemental_Table_S2_1021_Genes_in_panel

Genes (199): ABCC1, ABCC11, ABL1, ABL2, ACIN1, ACVR1B, AFF3, AKT1, AKT3, ALK, AMER1, ARAF, ARID1A, ARID1B, ARID2, ATM, ATP11B, ATRX, AXIN2, BAP1, BBC3, BCL11A, BLM, BRAF, BRCA1, BRCA2, BRD4, BRIP1, BTK, C1QA, CARD11, CBL, CDA, CDC73, CDH1, CDH23, CDKN2A, CREBBP, CSF1R, CTNNA1, CTNNA2, CTNNB1, CUL3, CXCR4, CYLD, CYP2D6, DAXX, DDR2, DNAH6, DOT1L, EGFR, ELMO1, EP300, EPC1, EPHA2, EPHA5, EPHB1, EPHB2, ERBB2, ERBB3, ERBB4, ERCC1, ERCC2, ERCC3, ESR1, EXT1, EZH2, FAM131B, FANCA, FANCC, FANCD2, FANCG, FAT1, FAT2, FBXW7, FCGR2B, FGF19, FGF6, FGFR2, FGFR3, FH, FLT1, FLT3, FLT4, FOXL2, FOXQ1, GALNT12, GIGYF1, GPS2, GRIN2A, H3C2, H3C7, HDAC4, HLF, HOXA11, HSPD1, ID3, IDH1, IDH2, IFNGR1, IGF1R, IKBKE, IL21R, IL6ST, INPP4B, IRS2, ITK, JAK2, JUN, KALRN, KDM5A, KDM5C, KDM6A, KDR, KLF4, KMT2A, KMT2C, KRAS, LRP1B, LSMEM1, LYN, MAP3K1, MCL1, MED12, MLH3, MSH2, MSH3, MSH6, MST1R, MYH9, NBN, NCF2, NCOR1, NF1, NFKBIA, NOTCH1, NOTCH2, NOTCH4, NTRK1, OR2T4, OR6F1, PAG1, PALB2, PBRM1, PCK1, PDCD1LG2, PDGFRA, PDILT, PDK1, PIK3C2B, PIK3CA, PIK3CG, PIK3R1, PKD1L2, PLCG2, POLD1, POLE, PPP2R1A, PRDM1, PRKAR1A, PTCH1, PTEN, PTPRD, RAD51D, RB1, RECQL4, RET, RFC1, RHOA, RNASEL, ROS1, RUNX1, SDHA, SDHC, SETD2, SI, SLX4, SMAD3, SMAD4, SMARCA4, SMO, STAG2, STK11, TAF1, TAL1, TCF7L2, TET2, TNFAIP3, TOP1, TP53, TRIM58, TSC1, TSC2, TSHR, USP6, VHL, XPO1, XRCC3, ZFHX3
Column: 41598_2024_62991_MOESM2_ESM.xlsx-S4_SNV-Unnamed_10

Genes (13): AK4, ARID2, BCL2L14, BTN3A2, CREB3L2, CUL3, DICER1, EPB41, EZR, FGFR2, KDM6A, TGM3, TYRO3
Column: 41598_2024_62991_MOESM2_ESM.xlsx-S5_SV-Unnamed_7

Genes (11): AGO2, BRAF, EP300, ETV6, FBXO11, H4C8, ITPKA, JAK1, PALS1, TOP1, WDR11
Column: 41598_2024_62991_MOESM2_ESM.xlsx-S5_SV-Unnamed_8

Genes (38): APC, ATM, AXIN2, BCOR, BLM, BRAF, BRCA1, BRCA2, BRIP1, CDK12, CDK6, DDR2, EGFR, ERBB2, FGFR1, FGFR2, FH, JAK2, KDM5A, KDM5C, MCL1, MYC, NF1, NFE2L2, NOTCH2, NTRK1, PDK1, PIK3CB, RB1, RBM10, RECQL, RECQL4, RICTOR, SDHA, SRC, STK11, TP53, TSC2
Column: 41598_2024_62991_MOESM2_ESM.xlsx-S6_CNV-Unnamed_5

Genes (199): AEN, APEX1, APLF, APTX, ATM, ATR, ATRIP, BIVM-ERCC5, BLM, BRCA1, BRCA2, BRIP1, CCNH, CCNO, CDK7, CENPS, CENPX, CHEK1, CHEK2, CUL3, CUL4A, CUL5, DCLRE1C, DDB1, DDB2, DMC1, DNTT, ELOA, ELOA2, ELOB, ELOC, EME1, EME2, ERCC1, ERCC2, ERCC3, ERCC4, ERCC6, ERCC8, EXO1, FAAP100, FAAP24, FAN1, FANCA, FANCC, FANCD2, FANCE, FANCF, FANCG, FANCI, FANCL, FANCM, FEN1, GEN1, GTF2H1, GTF2H3, GTF2H4, GTF2H5, HES1, HFM1, HLTF, HMGB1, HUS1, HUS1B, LIG1, LIG3, LIG4, MBD4, MLH1, MLH3, MMS19, MNAT1, MPG, MRE11, MSH2, MSH3, MSH4, MSH5, MSH6, MUS81, MUTYH, NBN, NEIL1, NEIL2, NEIL3, NHEJ1, NTHL1, OGG1, PALB2, PARP1, PARP2, PARP3, PARP4, PCNA, PEDS1, PER1, PER2, PER3, PMS1, PMS2, PNKP, POLB, POLD1, POLD2, POLD3, POLD4, POLE, POLE2, POLE3, POLE4, POLH, POLI, POLK, POLL, POLM, POLN, POLR2A, POLR2B, POLR2C, POLR2D, POLR2E, POLR2F, POLR2G, POLR2H, POLR2I, POLR2J, POLR2J2, POLR2K, POLR2L, PPP4C, PPP4R1, PPP4R2, PPP4R3A, PPP4R3B, PPP4R4, PRKDC, RAD1, RAD17, RAD18, RAD23A, RAD23B, RAD50, RAD51, RAD51B, RAD51C, RAD51D, RAD52, RAD54B, RAD54L, RAD54L2, RAD9A, RAD9B, RBX1, RDM1, RECQL, RECQL4, RECQL5, REV1, REV3L, RFC1, RFC2, RFC3, RFC4, RFC5, RMI1, RMI2, RPA1, RPA2, RPA3, SEM1, SLX1A, SLX4, SMUG1, SPO11, TDG, TDP1, TELO2, TIMELESS, TIPIN, TOP3A, TOP3B, TP53, UBE2B, UBE2N, UBE2T, UBE2V1, UBE2V2, UNG, USP1, WDR48, WRN, XPA, XPC, XRCC1, XRCC2, XRCC3, XRCC4, XRCC5, XRCC6
Column: 41598_2024_62991_MOESM2_ESM.xlsx-S7_DDR_pathways_gene_list-Supplemental_Table_S7_Gene_list_for_DNA_damage_response_DDR_pathways

Genes (53): ABL1, AKT1, AKT3, ALK, ARAF, ATM, BAP1, BRAF, BRCA1, BRCA2, BRD4, CCNE1, CDK6, CDKN2A, CDKN2B, CTNNB1, DDR2, EGFR, EPHA5, ERBB2, ERBB3, ERBB4, ESR1, EZH2, FBXW7, FGFR2, FGFR3, FLT3, IDH1, IDH2, IGF1R, JAK2, KMT2A, KRAS, MCL1, NF1, NOTCH1, NOTCH2, PDGFRA, PIK3CA, PIK3R1, PTCH1, PTEN, RB1, RET, ROS1, SMARCA4, SMO, STK11, TP53, TSC1, TSC2, XPO1
Column: 41598_2024_62991_MOESM2_ESM.xlsx-S10_Putatively_actionable-Unnamed_1

Paper: PMC11137060
